Paper: PMC7057142
Source: Rummagene, which extracts columns of genes from supplementary tables. Genes are given as human symbols even where the study used another organism, and not in the table's order.

Column: v1.xml-Table_1-Alternative_names
Genes (7): CXCL10, ANGPT2, CXCL9, PGF, CXCL8, KDR, FGF2
